Paper: PMC2575534 (part 3 of 3)
Gene lists read by software from the paper's tables and supplementary files (Rummagene). Names were converted to human gene symbols, whatever the organism studied; row order is not kept.

Column: bcr2120-S2.xls-GSEA_Gene_Lists-E_ER_induced
Caption: Gene set enrichment analysis (GSEA) was performed using GSEA software version **2**  Additional file 2An Excel file showing gene sets used for GSEA. All gene sets were mapped to corresponding Unigene symbols for input into GSEA software  Click here for file
Genes (199): ACOT13, ADA, ADCY1, AGL, ALMS1, AMIGO2, ANP32E, AOX1, APLP1, ARSJ, ASCL1, ASF1A, ATP2B4, AURKA, B3GALNT1, BAZ2B, BCL2, BRCA2, C17orf75, C6orf62, CA12, CABYR, CALCR, CCNA2, CCP110, CDH18, CENPI, CENPQ, CEP170, CEP97, CHN1, CISH, CLASP1, CLASP2, COL5A1, COMMD8, CREBZF, CSGALNACT2, CXCL12, DACH1, DCLK1, DEPDC1, DMD, DNA2, DNAJC12, DYNC1H1, EGR3, ELOVL2, ESPL1, FAM234B, FKBP4, FOXC1, FSCN1, FUBP1, GAL, GCA, GCFC2, GFRA1, GINS4, GNAS, GPD2, GPER1, GREB1, GTF2H2, GTSE1, GULP1, HEY2, HMMR, HNRNPA1, HNRNPA3, HOXA7, HSPA4L, IFT74, IGFBP6, ILF3, ITGA6, ITPRID2, ITSN1, KAT6B, KCTD9, KIAA0586, KIF1B, KITLG, KLC1, KLK11, LRP12, LRRC49, LTBP1, LUM, MACF1, MAD2L1, MANEA, MAPK1IP1L, MBTPS2, MDC1, MED13L, METTL4, MKI67, MLLT11, MMP16, MPHOSPH9, MTMR4, MTSS1, MYB, MYBL1, MYCBP2, MYRIP, NAP1L2, NDC1, NEK4, NES, NPR3, NPY1R, NPY5R, NRIP1, OGFRL1, OPA1, ORC1, PCBP2, PCOLCE2, PCP4, PDCD11, PEG10, PGR, PIGK, PIR, PKP4, PLCL1, PODXL, PPM1E, PRKDC, PRR3, PSRC1, PTBP2, PTGER2, PTPRG, RAD51AP1, RAD54L, RALGAPA1, RASGRP1, RET, RHOBTB3, RLN2, RPL10, RPRD1A, SACS, SEMA3D, SF3B3, SFPQ, SGK1, SGK3, SHH, SIAH2, SKP2, SLC15A2, SLC16A1, SLC16A7, SLC26A2, SLC39A6, SLC39A8, SLC6A14, SLC7A11, SLC7A5, SMCHD1, SMG1, SOX3, SPA17, SPAG5, SRSF1, SRSF7, STC1, STRN3, SULF1, SYT1, TASOR2, TDG, THBS1, TIA1, TMEFF1, TMPRSS3, TOX3, TPD52L1, TRIM36, TSKU, TTF2, TUBA1A, UBR4, UGT2B15, UTP20, VARS1, VCAN, WDHD1, WIPF1, XK, ZBTB10, ZC3H7B, ZMYM1, ZNF107, ZNF492

Column: bcr2120-S2.xls-GSEA_Gene_Lists-E_ER_repressed
Genes (453): A2M, ABAT, ABCC3, ABCC4, ABLIM3, ACAA1, ACAA2, ACKR3, ACOX1, ACOX3, ACP6, ACSL1, ACYP2, ADIRF, ADPRM, AGR2, AKR1B10, AKR1C2, AKR1C3, ALAD, ALCAM, ALDH1A3, ALDH3B2, ALDH4A1, AMPH, ANXA4, ANXA9, APP, AQP3, ARAP2, ARHGDIB, ARL4C, ARMC7, ARRB1, ASAH1, ATP2A3, ATP8A1, ATP8A2, ATP9A, AUTS2, B4GALT1, B4GALT4, BACE1, BAIAP2, BAMBI, BATF, BBOF1, BBS1, BCAM, BCAR3, BCAS1, BCL2L1, BCL3, BCL6, BDKRB2, BEX4, BHLHE40, BID, BIK, BLNK, BMP7, BNIP3L, BTG1, BTG2, C1orf115, C2CD2, C3orf52, CA5B, CALD1, CALML5, CAMK2N1, CAPG, CAPN1, CAPN2, CAST, CCN2, CCNG2, CD151, CD59, CDC42BPA, CDC42EP3, CEACAM6, CERS4, CHKA, CHST1, CLCA2, CLDN1, CLDN4, CLDN9, CLEC7A, CLIC3, CLMN, CLN3, CLU, COL18A1, COLEC12, COMT, CORO2A, COTL1, CP, CRABP2, CRAT, CRISPLD2, CROT, CRYL1, CRYM, CSGALNACT1, CST6, CSTA, CTDSP1, CTNNA3, CTNS, CTSA, CTSB, CTSH, CXADR, CXCR4, CYBRD1, CYP1A1, CYP4B1, DAB2, DAPK1, DDAH2, DDIT4, DENND2D, DHRS2, DHRS3, DIO1, DIPK1A, DOP1B, DPYD, DTX2, DUSP10, DUSP4, ECHDC2, EDN1, EDN2, EFHD1, EFNA1, EFNB2, EGLN3, EGR1, EHF, ELF3, ELF5, EMP1, ENC1, ENTPD3, EPAS1, EPB41L4A, EPHA2, EPHX1, EPS8L1, EPS8L2, ERBB2, ERBB3, ERMP1, ETS2, EYA2, EZR, F2RL1, FAM110B, FAM13A, FBP1, FGF13, FGFR2, FGFR3, FHIT, FHL2, FMO5, FOS, FOXD1, FRAT1, FXYD3, FZD5, GABARAPL1, GABBR2, GADD45B, GALNT10, GALNT12, GALNT14, GAREM1, GATM, GDF15, GDPD3, GGCX, GGPS1, GIPC1, GLS, GLUD1, GLUL, GNS, GOLM1, GOSR2, GPC1, GPR137B, GPR143, GPRC5A, GRAMD2B, GRN, GSN, GSTM2, GSTM4, HBP1, HCAR3, HCFC1R1, HERPUD1, HES1, HEXIM1, HILPDA, HLA-E, HMGCS2, HOXC13, HSD17B11, IDS, IFT20, IGFBP3, IGFBP5, IL1R1, IL4R, INAVA, INSIG2, ITGB6, JUN, JUNB, KAT2B, KCNG1, KHNYN, KIAA0513, KLF5, KLF6, KLHL24, KLK6, KRT23, KRT4, KRT7, KRT86, LAD1, LAMC1, LAMP1, LARP6, LDLRAD4, LETMD1, LGALS8, LHFPL2, LHPP, LIMA1, LIMK2, LIPA, LITAF, LMBRD1, LMCD1, LMO2, LPCAT3, LXN, LY6D, LY6E, LY6G6C, LYPD1, MACROH2A1, MAF, MAFF, MALL, MAN1C1, MAOA, MAP3K5, MB, MBP, MCCC1, MGLL, MGP, MID1, MPZL2, MSX2, MUC1, MXD4, MYO1B, N4BP2L1, NAAA, NDRG1, NEBL, NEDD4L, NEDD9, NIPAL3, OAS1, OLFML3, OPTN, OSBPL1A, P3H2, PALMD, PAPSS2, PBX1, PDE8B, PDLIM1, PDXK, PEA15, PEPD, PFKFB3, PGAP6, PGM3, PHLDA1, PHLDA3, PIK3R3, PINK1, PKP1, PLA2G15, PLLP, PLPP2, PLPP3, PLXNB2, PMEPA1, PPARG, PPFIBP2, PPL, PPP1R3C, PPP2R2B, PRKCA, PRKCH, PRRG4, PRSS8, PSCA, PSMB10, PTGER4, PTPRE, PXMP4, PZP, QKI, RAB20, RAB26, RAB27B, RAB6B, RABGAP1L, RARG, RCAN1, RFTN1, RGL1, RGS10, RHBDF1, RIPK4, RNASE4, RNF128, RNF170, RNF19A, RUNDC3B, RWDD2A, S100A13, S100A14, S100A4, S100A6, S100P, SASH1, SAT1, SCARB2, SCCPDH, SCHIP1, SCNN1A, SCUBE2, SDC1, SDC4, SELENOP, SEMA5A, SERPINB1, SGPL1, SH2D4A, SH3BGRL, SH3BP4, SH3GL3, SH3YL1, SHROOM2, SLC11A2, SLC16A5, SLC17A5, SLC1A1, SLC22A4, SLC25A16, SLC29A3, SLC2A10, SLC2A6, SLC31A2, SLC6A6, SLIT1, SMAD3, SMPDL3A, SORL1, SOX9, SPDEF, SPINT1, SPMAP2, SPRY1, SPTBN1, SRI, ST3GAL1, ST3GAL5, ST6GALNAC2, ST6GALNAC5, STAT4, STEAP3, STK38, STON1, STS, STX5, SULT2B1, SYNGR1, SYTL2, TACC1, TACSTD2, TAGLN, TAPBP, TBC1D2, TBX3, TESK2, TGFA, TGFB2, TGFBI, THEM6, TIMP3, TLE2, TM4SF1, TMPRSS2, TNFAIP2, TNFRSF11B, TNFRSF12A, TNFRSF21, TNFSF15, TNS3, TPK1, TRAK1, TRIM2, TSC22D3, TSPAN1, TSPAN12, TSPAN5, TTC9, TTYH1, TXNIP, UBE2L6, UNG, UPK1A, UPK2, UPK3B, VAMP5, VGLL1, VPS13C, VTCN1, WDR45, WIPI1, WNT4, WNT7B, WWOX, YPEL5, ZDHHC7, ZFP36L2, ZNF394

Column: bcr2120-S2.xls-GSEA_Gene_Lists-Ox_repressed
Genes (94): ABCG1, AKAP5, ANK3, ANKMY2, ANXA9, ASB9, ATP8A1, CAB39L, CALML5, CERS4, CTNND2, CYP4B1, DAB2, DBP, DIO1, DPYD, EFEMP1, EHF, ELF5, ERBB4, FAM13A, FHIT, FOXN3, GALK2, GPC1, GPER1, GRB14, H4C14, HCAR3, HMGCS2, HSD17B11, IGFBP3, IGFBP5, KCNJ8, KMO, LMO3, MAOA, MAP2K6, MECOM, MID1, MINDY1, MPPED2, MUC1, NCAM2, NREP, NUMA1, OLFML3, OVOL2, PARP8, PBX1, PDCD4, PGM3, PIK3R1, PMP22, PPP1R3C, PPP2R2B, PSCA, PZP, QKI, RAB26, RAB29, RABGAP1L, RAD51B, RALGPS1, RBL2, RNASE4, RUNDC3B, RWDD2A, SATB1, SEMA3D, SEMA5A, SHH, SLIT1, SMARCA2, SREBF1, SSBP2, ST6GALNAC5, STON1, STS, SUOX, TBX3, TCF7L1, TESK2, TJP3, TNFSF10, TPK1, TRIM52, TSC22D3, TXNIP, UNG, VAV3, VPS13B, XRCC1, ZNF467

Column: bcr2120-S2.xls-GSEA_Gene_Lists-Ox_induced
Genes (67): ABCG2, AKR1B10, AKR1C1, AKR1C2, ALDH1A3, ALDH3A1, AQP3, AREG, ASPH, ATXN1, CLDN1, CYP1A1, CYP1B1, CYP4F11, DESI2, EGR1, EGR3, F2RL1, FAM86B1, FECH, FHL2, FJX1, FOXC1, FTH1, GAL, GCLM, HMOX1, IDS, KRT17, LIF, LIMD1, LRP8, MALL, ME1, METTL1, MOCOS, NOL6, NOP16, OGA, PCDH9, PCOLCE2, PHLDA1, POLR1G, PPIF, PWP2, RND1, RPP40, RRP12, RRP9, RRS1, SLC25A15, SLC35F2, SLC36A1, SLC3A2, SLC7A11, SLC7A5, TFB2M, THBD, THBS1, TNFRSF21, TRMT1, TXNRD1, UGDH, UGT1A6, URB2, VIPR1, WDR3

Column: bcr2120-S2.xls-GSEA_Gene_Lists-Ox-E_ER_Ox_repressed
Genes (30): ADCY1, ATP2B4, BCL2, CDH18, CEP170, CXCR4, DAB2, EHF, ELF5, GPER1, GULP1, IFT74, IGFBP5, KAT6B, LDLRAD4, MACF1, MTSS1, MYRIP, PPP1R3C, QKI, RAB26, RUNDC3B, SEMA3D, SGK3, SHH, SLC39A8, ST6GALNAC5, STON1, SULF1, SYT1

Column: bcr2120-S2.xls-GSEA_Gene_Lists-Ox-E_ER_Ox_induced
Genes (27): ABCC3, ABCC4, AKR1B10, ALDH1A3, ARAP2, BATF, CCN2, CLDN1, COTL1, CYP1A1, EGR1, EMP1, FHL2, GAL, GOSR2, GPRC5A, LAD1, LMCD1, MALL, MGLL, PHLDA1, SLC7A11, SLC7A5, TAGLN, TGFBI, TNFRSF12A, TNFRSF21

Column: bcr2120-S2.xls-GSEA_Gene_Lists-Ox_-E_ER_Ox_repressed
Genes (47): ANXA9, ATP8A1, CALML5, CERS4, CYP4B1, DAB2, DIO1, DPYD, EHF, ELF5, FAM13A, FHIT, GPC1, GPER1, HCAR3, HMGCS2, HSD17B11, IGFBP3, IGFBP5, MAOA, MID1, MUC1, OLFML3, PGM3, PPP1R3C, PPP2R2B, PSCA, PZP, QKI, RAB26, RABGAP1L, RNASE4, RUNDC3B, RWDD2A, SEMA3D, SEMA5A, SHH, SLIT1, ST6GALNAC5, STON1, STS, TBX3, TESK2, TPK1, TSC22D3, TXNIP, UNG

Column: bcr2120-S2.xls-GSEA_Gene_Lists-Ox_-E_ER_Ox_Induced
Genes (18): AKR1B10, ALDH1A3, AQP3, CLDN1, CYP1A1, EGR1, EGR3, F2RL1, FHL2, FOXC1, GAL, MALL, PCOLCE2, PHLDA1, SLC7A11, SLC7A5, THBS1, TNFRSF21

Column: bcr2120-S2.xls-GSEA_Gene_Lists-MAPK_induced
Genes (115): ABCC3, ACTN1, ADM, ANGPTL4, APOBEC3B, ARHGEF1, ARPC1B, ARSB, ASPH, B3GNT3, C11orf24, C5, CADPS2, CAPN2, CAST, CD63, CDK2AP2, CLC, CLIP2, CSGALNACT1, DBNDD2, DIAPH1, DNMBP, E2F4, EHBP1L1, ELF3, ELF4, ELL2, ENC1, EPAS1, EPHA2, EPS8L2, ESRRA, ETV4, ETV5, FADS1, FADS3, FHOD1, FKBP1A, FKBP2, FOSL2, FTH1, GABBR2, GADD45A, GNAI2, GRAMD2B, HABP4, HLA-B, HLA-C, HLA-E, HLA-F, HLA-G, IFITM3, IFNAR2, IRF1, ITGA3, JUNB, LGALS1, LGALS3BP, LIPA, LMNA, MAFF, MPZL2, MVP, MYO18A, NPAS2, NQO1, NUP42, OPTN, PAFAH1B1, PARD3, PARP12, PDE9A, PDGFA, PIP4K2C, PLD1, PLSCR1, PPME1, PPP2R5B, PRKCA, PRKCH, PRSS22, PTK2B, PXMP2, PYGL, RBMS1, RELB, RHOG, S100P, SAT1, SBF1, SCCPDH, SFN, SLC22A4, SLC2A6, SLC36A1, SMCO4, SMURF1, SP100, SPRY4, SRCAP, STYXL1, TAPBP, TAPBPL, TBC1D8, TNFAIP1, TNFRSF21, TRIM34, TRIM5, TUBB, UPK3B, VEGFA, ZC3HAV1, ZFP36, ZFP36L1

Column: bcr2120-S2.xls-GSEA_Gene_Lists-MAPK_repressed
Genes (242): AAR2, ACACB, ACKR3, ADCY1, ADGRG1, ADI1, ADIPOR2, ADIRF, ADNP, AHCY, AKTIP, ANAPC5, ANGEL1, AOPEP, APAF1, APIP, APTX, ARHGAP8, ARHGEF9, ARL1, ARMCX6, ATP5ME, ATPAF2, AVL9, BCAT2, BCKDK, BCL11B, BCL2, BCS1L, BTG1, C2CD5, CACNA1D, CASP6, CCDC170, CDK2AP1, CDV3, CELSR2, CHPT1, CHST5, CINP, CITED2, CKS2, CNOT9, COX6C, CPS1, CSE1L, CSPG5, CSTF3, CXCL12, CYP2J2, DCPH1, DDAH1, DDX27, DHX40, DLC1, DNAJB12, DNMT3B, DNPEP, EFHD1, EGR3, EIF2B4, EIF3C, EIF3E, ELF5, ELOVL4, ENY2, ESR1, FAM216A, FAM234B, FAN1, FASTK, FBXO28, FBXW2, FGFR4, FLNB, GAGE1, GAGE4, GALC, GALNT12, GAS2L1, GDAP1, GEMIN6, GPC5, GPD1L, GREB1, GTF2E1, H2AZ2, HEBP1, HELZ, HEMK2, HSPB8, HTR2C, ID2, IFT122, IFT52, IFT57, IFT74, IGSF3, INSIG2, INSR, ITGAE, ITPK1, ITPRID2, KBTBD4, KCNK15, KCNK5, KIF5C, KRT13, KRT24, LAGE3, LAMTOR2, LANCL2, LONP1, LSM3, LTA4H, LTBP1, MAP3K8, MAP7, MCM2, MDC1, MECOM, MPDZ, MPPED2, MRPS30, MRS2, MSMB, MTIF2, MTMR1, MYB, MYT1, NAP1L1, NCAM2, NDUFA8, NDUFV2, NEK4, NET1, NHERF1, NOP16, NPR3, NR4A2, NR5A2, OSBPL9, OSER1, OSGEPL1, OSTF1, P2RX4, PAPOLA, PBX1, PCCB, PCMT1, PCP4, PDCD4, PDGFC, PDZK1, PEX7, PGR, PI4KB, PIK3C3, PLCG1, PLCH1, POLD2, POLG2, PRDM4, PRDX3, PRICKLE4, PROS1, PRPF31, PSMD4, PSTPIP2, RAB29, RAD21, RASGRP1, REEP1, REL, RET, RFC1, RIDA, RLN2, RMND1, RPL13A, RPL14, RPL15, RPL18, RPLP0, RPN2, RPS11, RPS21, RUNDC3B, RUVBL2, SCAF8, SDC2, SEMA3B, SGCG, SH3BP5, SLC15A2, SLC25A10, SLC25A12, SLC25A21, SLC25A6, SLC35A3, SLC35E3, SMAD7, SMARCE1, SNX4, SPATA7, ST8SIA3, STUB1, TAB2, TATDN2, TBC1D5, TCFL5, TCN1, TDRD3, TFF1, TGIF2, TIAM1, TMEM14A, TMEM183A, TMPRSS3, TOB1, TOP2B, TPD52L1, TRAF3IP2, TRIAP1, TRIM23, TST, TTC39A, TXNL4A, UBE3B, UBP1, UGT2B15, UNC13B, UQCC1, UQCR10, UST, WNT2B, XPO7, ZBTB17, ZFP64, ZNF239, ZNF432, ZNF83

Column: bcr2120-S2.xls-GSEA_Gene_Lists-Luminal_Markers
Genes (20): BTF3, C4A, CCNG2, DAZAP2, DNAJC12, ESR1, FUT8, GATA3, GSTM3, KRT18, LRBA, MUC1, MYB, PDCD4, RABEP1, SLC39A6, SLC9A3, TCEAL1, TFF3, XBP1

Column: bcr2120-S2.xls-GSEA_Gene_Lists-Sustained_E-induced
Genes (547): AASDHPPT, ABCE1, ABCF2, ABHD2, ACAT2, ADCY9, ADD3, ADGRL1, ADPGK, ADPRM, ADRA2A, ADSL, AGGF1, AHCTF1, AIMP2, AK2, AK3, AKAP1, AKAP11, ALG8, ALMS1, AMD1, AMFR, AMMECR1, AMPD3, ANKFY1, ANKMY1, ANKRD26, AP1G1, AP1S2, AREG, ARFGEF2, ARHGAP11A, ARIH2, ARK2N, ARL5A, ARMC1, ARTN, ASB13, ASIC1, ASMTL, ASXL1, ATAD2, ATM, ATP13A1, ATP13A3, ATP1A1, ATP2A2, ATP6V0A2, B3GNT6, BARD1, BRCA2, BRD9, BRIP1, BRIX1, BTD, BTN3A2, BUD23, BYSL, C4BPA, CA12, CALML4, CAMKK2, CAP2, CCDC47, CCNB1IP1, CCND1, CCT5, CCT6A, CDC123, CDC7, CDK12, CDV3, CELSR1, CEP68, CHSY1, CISH, CLCN2, CLCN5, CLOCK, CNTNAP2, COA4, COPS8, COQ8A, CP, CRAT, CSF2RA, CSNK2A1, CSPG5, CSTF1, CTIF, CTPS1, CUEDC1, CUL4A, CXCL10, CXCL12, CXCL3, CYCS, CYP2B6, CYP2R1, DBR1, DCBLD2, DCLRE1A, DDX10, DDX21, DDX28, DDX31, DDX3X, DDX46, DDX54, DEPTOR, DHODH, DHX29, DHX30, DIAPH1, DICER1, DIMT1, DKC1, DLAT, DLC1, DNAJA3, DNAJC10, DR1, DUT, DVL1, DYNC2H1, E2F3, EAF2, EBNA1BP2, ECPAS, EED, EEF1E1, EEF2, EGR3, EHF, EID1, EIF1, EIF1AX, EIF2B1, EIF3B, EIF3J, EIF4A1, EIF4G1, EIF5B, ELOVL2, ELOVL5, ELOVL6, ENTR1, EPS15L1, ERLIN1, EXOSC2, EXPH5, F9, FAIM, FAS, FASTKD2, FBXL4, FBXO22, FBXO42, FERMT1, FEZ1, FHL2, FKBP11, FKBPL, FLNB, FTSJ1, FUT4, FXN, GABPB2, GADD45B, GAL, GALNT4, GAR1, GATAD2A, GCN1, GCSH, GEMIN4, GEMIN6, GJC1, GLS2, GP1BB, GPATCH1, GPX3, GRB2, GREB1, GRPEL1, GSE1, GTF2A1, GTF2F2, GTF3C4, GTPBP4, GTPBP8, HAUS3, HDHD5, HERC5, HEY2, HIRA, HLA-DRB1, HLA-DRB3, HMGB1, HNRNPA1, HNRNPAB, HNRNPD, HOXA7, HPRT1, HPS4, HSPA13, HSPA5, HSPB8, ICA1, IFRD1, IGF1R, IGFBP4, IL17RB, IMP3, IPO5, IPO7, IPO8, IQCB1, IRS1, ISCA1, ITGA6, ITPK1, ITPKC, JADE2, KARS1, KCNJ2, KCNK5, KCTD20, KDELR3, KIAA0040, KIAA0930, KLF10, KLF12, L2HGDH, LEF1, LGMN, LHX6, LIAS, LIMD1, LMAN1, LRFN4, LRIG1, LRP8, LRPPRC, LRRFIP1, LRRFIP2, LRRN3, LYPLA1, MACF1, MANF, MAX, MBNL1, MBTPS2, MCM4, MDN1, MED13L, MED27, METTL1, METTL13, MGAT2, MICB, MLH3, MOCOS, MORC2, MPHOSPH9, MPPED2, MRM2, MRPL39, MRPS2, MRPS27, MRTO4, MTCL2, MTCP1, MTDH, MTMR4, MTPAP, MXI1, MYB, MYBBP1A, MYBL1, MYC, MYOF, NADSYN1, NASP, NBL1, NCKAP1, NDE1, NDUFAF4, NHERF1, NIBAN1, NIP7, NKRF, NMD3, NMT1, NOC3L, NOD2, NOL7, NOLC1, NOP16, NOTCH1, NPAT, NPC1, NPM3, NPY1R, NR2C1, NRIP1, NSD2, NUBPL, NUDT21, NUP205, NUP210, NUS1, NXT1, ODC1, OLFM1, OXR1, PABPC4, PADI3, PAK1IP1, PAPOLA, PARL, PAXBP1, PDCD11, PDIA6, PDLIM3, PDSS1, PDXK, PEG10, PEX26, PFAS, PFDN2, PFKFB3, PGR, PHB1, PHTF2, PIGL, PKNOX1, PLAAT1, PLCL1, PLEKHB2, PLK4, PLOD2, PLPBP, PMAIP1, PMPCA, PODXL, POGK, POLE3, POLG2, POLQ, POLR1C, POLR2D, POLR3D, PPAN, PPAT, PPIF, PPP1R9A, PPRC1, PRDM5, PRKDC, PRKX, PRSS23, PSMD12, PTCD2, PTGER3, PTGES, PUM3, PUS1, PUS3, PWP1, PWP2, PYCR3, QTRT2, RAB27A, RAB2A, RABEP1, RABEPK, RABGGTB, RAD1, RAPGEFL1, RARA, RASGRP1, RB1, RCL1, RFC3, RGS7, RHEB, RHOBTB3, RLN2, RNASEH1, RNGTT, RPA1, RPL13, RPL17, RPL18, RPL37A, RPP40, RPRD1A, RPS14, RPS15, RPS2, RPS21, RRP12, RRP1B, RRP8, RRS1, RUNX1, SART3, SCARB1, SCLY, SDF2L1, SEC61A1, SEC63, SEH1L, SEMA3C, SEPHS1, SERBP1, SET, SETD4, SF3B5, SFSWAP, SGK3, SHCBP1, SIAH2, SKIC8, SLC16A6, SLC1A4, SLC25A12, SLC25A15, SLC25A17, SLC25A37, SLC26A2, SLC2A1, SLC39A14, SLC39A8, SLC39A9, SLC7A1, SLC7A11, SLC7A5, SMARCA1, SNAPC4, SNRPA, SNRPD1, SNX24, SPRR3, SPTBN1, SQLE, SRSF1, SRSF2, SRSF7, SRSF8, SSX2IP, ST6GAL1, STARD13, STC1, STC2, STK26, STS, SUGP2, SULF1, SUZ12, SVIL, SYNE2, SYNE3, TAF4B, TBCE, TEAD4, TENT4A, TEX10, TEX14, TEX2, TFAM, TFDP1, TFF1, TFG, TFRC, THBS1, THRB, TIAM1, TIPARP, TLCD3A, TLR5, TMCO6, TMED5, TMEM47, TMEM97, TMPRSS11D, TMPRSS3, TNFRSF6B, TNFSF15, TNIK, TNPO1, TOMM20, TOMM70, TOP2A, TPBG, TPD52L1, TPR, TRAF3IP2, TRMT5, TSKU, TTBK2, TTF1, TTI1, TWF1, TWNK, TXLNG, TXNL4B, UBE4B, UCHL5, UCK2, UGCG, UMPS, UNG, URB2, URI1, UROD, USP1, USP10, USP7, UTP14A, VDR, WDHD1, WDR12, WDR3, WDR77, WNT5A, XBP1, XPO6, XPOT, YARS1, YBX3, YY1, ZBED4, ZBTB43, ZBTB44, ZCCHC4, ZFR, ZNF142, ZNF232, ZNF331, ZNF473, ZNF551, ZNF589, ZNF607, ZPR1

Column: bcr2120-S2.xls-GSEA_Gene_Lists-Proliferation_Markers
Genes (66): ANP32E, APOBEC3B, AURKA, BIRC5, BLM, BUB1, CCNB1, CCNB2, CCND1, CCNE2, CDC25A, CDC25C, CDC7, CDCA3, CENPF, CKAP2, CTTN, DLGAP5, DONSON, ECT2, EZH2, FEN1, GINS2, GTSE1, HELLS, HMGCS1, HMMR, IDI1, INSIG1, KIF11, KIF20A, KIF4A, KPNA2, LDLR, LMNB1, MAD2L1, MCM4, MELK, MKI67, MYBL2, NDC80, NEK2, NUP210, NUSAP1, ORC6, PBK, PLK1, PLK4, PPFIA1, PRC1, PTTG1, RACGAP1, RFC4, RHOD, RRM2, SHCBP1, SMC4, SNAPC5, SPAG5, STMN1, TMEM97, TOP2A, TPX2, TTK, TYMS, UBE2C
